Gene lists read by software from the paper's tables and supplementary files (Rummagene). Names were converted to human gene symbols, whatever the organism studied; row order is not kept.

Genes (1400): A2ML1, A4GALT, AANAT, ABCA13, ABHD16A, ABLIM2, ABTB3, ACAN, ACE2, ACKR2, ACKR4, ACOD1, ACP3, ACP5, ACSL5, ACSS1, ADAM23, ADAMTS14, ADAMTS17, ADAMTS9, ADAMTSL3, ADAMTSL4, ADAP2, ADAR, ADGRE5, ADIPOR1, ADM, ADM2, ADPRS, ADRB2, ADSS1, AFDN, AHRR, AIM2, AK9, AKAP12, AKIRIN2, AKR1B15, ALDH3B2, ALOX12B, ALOX15B, ALPK1, AMOTL2, AMPD3, ANGPTL4, ANK2, ANKRD22, ANKRD9, ANO4, ANXA1, ANXA10, ANXA9, AP3D1, AP5B1, APOBEC3D, APOBEC3F, APOBEC3G, APOD, APOE, APOL1, APOL2, APOL3, APOL4, APOL6, AQP3, AQP5, AQP6, ARAP2, ARF3, ARHGAP20, ARHGAP25, ARHGAP27, ARHGAP28, ARHGAP30, ARHGEF10L, ARHGEF35, ARHGEF37, ARHGEF5, ARID3B, ARID5B, ARK2N, ARL4D, ARL5B, ARPC5L, ART3, ASAP3, ASB2, ASCL2, ASS1, ATF3, ATG9B, ATOSB, ATP10A, ATP10B, ATP12A, ATP13A4, ATP6V0A4, ATP6V0D2, AVPI1, AZIN2, B2M, B4GALNT3, BACH1, BAK1, BATF2, BBOX1, BBX, BCAR3, BCAS1, BCL2A1, BCL2L1, BCL2L14, BCL3, BCL6, BDKRB2, BHLHE40, BICDL2, BLNK, BLZF1, BMP2, BMP6, BMX, BNC1, BNIPL, BPGM, BPIFC, BSPRY, BST2, BTG1, BTN3A1, BTN3A2, BTN3A3, BZW1, C1QTNF7, C1R, C1S, C1orf21, C1orf226, C1orf54, C1orf74, C2, C22orf23, C2CD4A, C2orf66, C3orf38, C5AR2, C6orf132, C6orf47, C7, CA11, CA3, CADPS2, CALCOCO2, CALCRL, CALHM5, CALHM6, CAMK1D, CAMK2D, CAPN14, CAPN3, CAPN5, CAPNS2, CARD11, CARD16, CARD6, CARHSP1, CASP1, CASP10, CASP4, CASP7, CASP8, CASZ1, CATSPERB, CBR3, CCDC125, CCDC134, CCDC181, CCDC3, CCDC68, CCDC71L, CCDC85B, CCDC85C, CCDC88C, CCL2, CCL22, CCL5, CCNA1, CCNG2, CCNL1, CCRL2, CCSER1, CD177, CD180, CD200, CD274, CD36, CD40, CD53, CD74, CD86, CDC42EP4, CDCP1, CDH1, CDH16, CDK18, CDK5R1, CDKN1A, CDKN2A, CDKN2B, CDYL2, CEACAM1, CEACAM5, CEACAM6, CEACAM7, CEBPA, CEBPB, CEBPD, CERS3, CES2, CFAP57, CFAP58, CFB, CFH, CFHR3, CFLAR, CHD5, CHI3L1, CHI3L2, CHL1, CHMP1B, CHODL, CHRNA2, CHRNB4, CIART, CIITA, CILP, CIMAP1B, CIMIP2A, CISH, CITED2, CITED4, CLCA1, CLCA2, CLCA4, CLDN1, CLDN23, CLDN4, CLDN7, CLEC2B, CLEC5A, CLEC7A, CLGN, CLIC2, CLIC5, CLIP1, CLU, CMKLR2, CMPK2, CNDP2, CNFN, CNOT12, COBL, COL14A1, COL25A1, COL3A1, COL8A2, COLEC10, COQ10B, COXFA4L3, CPA6, CPE, CPEB3, CPM, CRABP2, CRCT1, CREBRF, CREM, CRISP3, CRNN, CRYAB, CRYBG2, CRYM, CSF1, CSF2, CSRNP1, CSTA, CSTB, CTAGE15, CTAGE8, CTNNA3, CTNNBL1, CTRL, CTSC, CTSO, CTSS, CTSV, CTXND1, CWH43, CX3CL1, CXCL10, CXCL11, CXCL14, CXCL16, CXCL17, CXCL2, CXCL3, CXCL9, CXCR1, CXCR2, CYB5R1, CYLD, CYP24A1, CYP2C18, CYP2C19, CYP2C8, CYP2C9, CYP2E1, CYP4B1, CYP4F3, CYSRT1, CYTH1, DACT1, DAPL1, DBNDD1, DCUN1D3, DDR2, DDX23, DDX60, DDX60L, DEFB1, DENND1A, DENND1C, DENND2C, DGKG, DHRS2, DHRS9, DHX58, DLX5, DMKN, DNAH3, DNAJA1, DNAJB1, DNAJB5, DNASE1L3, DNPEP, DOC2B, DOP1B, DPP4, DPYD, DRAP1, DSC1, DSC2, DSG1, DSG3, DSP, DTX3L, DUOX1, DUOX2, DUOXA1, DUOXA2, DUSP1, DUSP10, DUSP16, DUSP4, DUSP5, DUSP8, DYNLT1, EBF4, EDN1, EDNRA, EFNA3, EGLN3, EGR1, EGR3, EHBP1L1, EIF2AK2, EIF4E3, ELF3, ELF5, ELFN2, ELOVL7, EMP2, ENKUR, EPHA4, EPHA5, EPHB3, EPHX3, EPPK1, EPS8L1, EPSTI1, ERAP2, ERG, ERP27, ESR1, ETS2, ETV3, ETV7, EVA1B, EVI5L, EVPL, FAM110A, FAM110C, FAM117B, FAM124A, FAM167B, FAM222A, FAM25A, FAM3D, FAM78B, FAM81B, FAP, FBLN2, FBLN5, FBXL5, FBXO39, FBXO46, FBXO6, FCGR2A, FEM1B, FEM1C, FER1L6, FERMT1, FGD2, FGD3, FGF11, FGF13, FLNB, FLT1, FLT3LG, FMNL2, FOLR1, FOS, FOSB, FOSL1, FOSL2, FOXN1, FOXN2, FOXO4, FOXQ1, FREM1, FRMD8, FRMPD4, FSTL3, FUT2, FUT3, FUT6, FXYD3, FYB1, FYTTD1, GAA, GABARAPL1, GADD45A, GADD45B, GANC, GARIN1A, GAS1, GAS7, GBP1, GBP2, GBP3, GBP4, GBP5, GBP6, GBP7, GCH1, GCKR, GCNT3, GCOM1, GDPD3, GDPGP1, GGT6, GIMAP2, GJB3, GJB4, GJB6, GJD3, GK, GLIS3, GLTP, GNA15, GNAT1, GOLGA7B, GP6, GPC3, GPC6, GPNMB, GPR143, GPR157, GPR15LG, GPR37, GPR68, GPR75, GPR78, GPR83, GPRC5A, GPT2, GRAMD1C, GRAMD2B, GRB7, GRHL1, GRHL3, GRIK1, GRIP2, GSAP, GSDMA, GSDMB, GSDMC, GSDMD, GSTK1, GTPBP1, GUCA1B, GUCD1, GUCY1A1, GUCY1B1, GUK1, HAPLN3, HAS3, HBEGF, HCAR2, HCAR3, HDAC4, HDAC9, HELB, HELZ2, HERC6, HES1, HEXD, HFE, HFM1, HK2, HLA-A, HLA-B, HLA-C, HLA-DMA, HLA-DMB, HLA-DOA, HLA-DOB, HLA-DPA1, HLA-DPB1, HLA-DQA1, HLA-DQB1, HLA-DRA, HLA-DRB1, HLA-E, HLA-F, HMGCLL1, HNF4G, HOPX, HOXA1, HPGD, HRH1, HSD17B2, HSD3B7, HSH2D, HSPA6, HSPB1, HSPB8, HSPH1, ICAM1, ID1, ID2, IDO1, IER2, IER5, IFFO2, IFI16, IFI27, IFI30, IFI35, IFI44, IFI44L, IFI6, IFIH1, IFIT1, IFIT1B, IFIT2, IFIT3, IFIT5, IFITM1, IFITM10, IFITM3, IGFBP5, IGFL2, IGFLR1, IGFN1, IGSF11, IGSF8, IKZF2, IKZF3, IL10RA, IL12RB2, IL13RA2, IL15, IL15RA, IL16, IL18BP, IL18R1, IL18RAP, IL1R2, IL1RN, IL22RA1, IL23R, IL31RA, IL32, IL33, IL33R, IL36G, IL36RN, IL6, IL7, IL7R, ILDR1, INHBB, INO80B, INPP1, INSC, INSL6, IRAG1, IRAK2, IRF1, IRF2, IRF2BP2, IRF5, IRF6, IRF7, IRF9, ISG20, ITGB7, ITIH4, ITPKC, ITPRIP, IVL, JAK2, JARID2, JDP2, JUN, JUNB, JUND, KALRN, KARS1, KAZN, KBTBD8, KCND3, KCNQ3, KCTD11, KCTD5, KDM7A, KDR, KIF12, KIF13A, KIF13B, KLF10, KLF11, KLF13, KLF2, KLF3, KLF4, KLF5, KLF6, KLF9, KLHL21, KLHL29, KLK10, KLK11, KLK12, KLK13, KLK6, KLK7, KLK8, KPLCE, KPRP, KRT1, KRT10, KRT13, KRT14, KRT16, KRT17, KRT23, KRT24, KRT34, KRT39, KRT4, KRT6A, KRT6B, KRT6C, KRT78, KRT9, KRTDAP, KSR1, L3MBTL4, LACTB, LAMP3, LAP3, LATS2, LAX1, LBH, LCE1E, LCE3E, LCN2, LDHAL6B, LGALS3BP, LGALS7B, LGALS9, LGI3, LGMN, LIMD1, LIMK1, LINS1, LIPH, LMO2, LMO7, LPAR6, LRAT, LRATD1, LRATD2, LRCH2, LRP2, LSAMP, LTBP1, LVRN, LY6D, LY6E, LY6G6C, LY75, LYG1, LYN, LYPD3, LYPD5, LYPD6B, LZTS1, LZTS3, MAB21L3, MAB21L4, MAF, MAFB, MAFF, MAFK, MAL, MAL2, MAN1A1, MAP2, MAP3K8, MAP7D1, MAPK13, MAPK8IP2, MARCKSL1, MAST3, MAST4, MBP, MCL1, MCUB, MDFIC, MDGA1, MEDAG, MEI1, MERTK, METRNL, MICALL1, MIDN, MINDY1, MLIP, MLKL, MMAA, MMP1, MMP10, MMP12, MMP25, MMP3, MNMIP1, MNT, MOB3C, MORC3, MOV10, MPHOSPH6, MPP7, MR1, MRAS, MSMB, MSRB1, MTHFR, MTUS2, MUC1, MUC15, MUC16, MUC20, MUC21, MUC4, MVP, MX1, MX2, MXD1, MXD3, MYC, MYD88, MYH14, MYL9, MYO1E, MYO5B, MYO9B, MYOM3, MYZAP, N4BP1, NAGS, NAMPT, NCALD, NCAPH2, NCCRP1, NCF4, NCOA7, NDRG1, NDRG2, NEBL, NECTIN4, NEK7, NELL2, NET1, NFASC, NFATC2, NFIL3, NFKBIA, NGEF, NIBAN2, NINJ1, NIPAL4, NKD1, NLRC5, NLRP3, NMI, NNMT, NOCT, NOD2, NOS2, NOTCH3, NOXA1, NPAS2, NPAS3, NPNT, NR1D1, NR1H2, NR3C1, NR4A1, NR4A2, NRARP, NRBF2, NREP, NRIP1, NRK, NT5C2, NTN1, NTRK1, NUB1, NUDCD1, NUMBL, NUPR1, NWD2, NYAP2, OAF, OAS1, OAS2, OAS3, OASL, OCLN, ODAD4, OGFR, OLAH, OLFML2A, OPTN, OR2A7, OR52N4, OSR1, OTOGL, OTUD4, OVOL1, OXSR1, P2RX7, P2RY6, PABIR3, PADI1, PAPPA2, PAQR5, PARD3, PARP10, PARP12, PARP14, PARP3, PARP8, PARP9, PATL2, PCDH1, PCDH17, PCDHB10, PCDHB11, PCDHB13, PCDHB14, PCDHB15, PCDHB16, PCDHB4, PCDHB5, PCDHB6, PCDHB8, PCED1A, PCGF5, PCP4L1, PCYT1A, PDCD1LG2, PDE4D, PDGFRA, PDP1, PDPN, PDZD2, PDZK1IP1, PELI1, PELI2, PERM1, PEX11G, PFKFB3, PGCKA1, PGLYRP3, PGLYRP4, PHF11, PHLDB3, PI3, PIGA, PIM1, PIM3, PITX1, PKHD1, PKP1, PLA2G3, PLA2G4D, PLA2G4E, PLA2G4F, PLAAT2, PLAAT4, PLAC8, PLAUR, PLBD1, PLCH1, PLEKHA2, PLEKHA7, PLEKHB1, PLEKHF1, PLEKHF2, PLEKHG5, PLEKHG7, PLEKHN1, PLOD2, PLPP4, PLSCR1, PLSCR2, PLSCR4, PMAIP1, PMCH, PML, PNLIPRP3, PNP, PNRC1, POF1B, POLR2J3, POSTN, POU2F3, PPA1, PPARD, PPFIBP2, PPL, PPP1R15A, PPP1R3B, PPP1R3C, PPP2R2C, PPP2R5B, PRAG1, PRDM1, PRELID1, PROCR, PROSER2, PRR15L, PRRG4, PRRT2, PRSS1, PRSS22, PSCA, PSG2, PSG4, PSG7, PSMA4, PSMA6, PSMB10, PSMB8, PSMB9, PSME1, PSME2, PTGS2, PTK2B, PTPRE, PTPRH, PTPRR, PXDC1, PXT1, RAB11FIP1, RAB11FIP5, RAB24, RAB25, RAB27B, RAB31, RAB44, RAD51AP2, RAET1E, RAET1G, RALA, RALB, RALGPS2, RAP1GAP, RAP2B, RAPH1, RARG, RARRES1, RASL11B, RASSF2, RBCK1, RBM47, RBP5, RCAN1, RDH12, REC8, RESF1, RFX5, RGS17, RGS2, RHBDF2, RHCG, RHOB, RHOV, RIGI, RILP, RIPK1, RIPK2, RNASE1, RND1, RND3, RNF112, RNF114, RNF122, RNF144A, RNF144B, RNF149, RNF175, RNF187, RNF19B, RNF213, RNF222, RNF39, ROS1, RPTN, RRAD, RRAGC, RRAGD, RREB1, RSAD2, RTKN, RTN4RL1, RTP4, RXFP1, S100A12, S100A14, S100A16, S100A7, S100A8, S100A9, S100P, SAA2, SACK1A, SACK1C, SACK1E, SACK1G, SAMD4A, SAMD9, SAMD9L, SAMHD1, SBNO2, SBSN, SCARF1, SCEL, SCN9A, SCNN1B, SCNN1G, SDCBP2, SDR9C7, SECTM1, SELENOM, SELPLG, SEMA7A, SEPTIN4, SERPINA3, SERPINB1, SERPINB10, SERPINB11, SERPINB12, SERPINB13, SERPINB2, SERPINB3, SERPINB4, SERPINB5, SERPINB6, SERPINB8, SERPINB9, SERPINE1, SERPING1, SERTAD1, SFMBT2, SFN, SFRP1, SFTPD, SGK1, SGPP2, SH2D2A, SH3BP2, SH3TC1, SHC4, SHF, SHFL, SHISAL1, SIAH2, SIGLEC16, SIK1, SIPA1L2, SLC10A6, SLC12A7, SLC13A5, SLC15A3, SLC17A8, SLC1A2, SLC22A13, SLC22A14, SLC25A25, SLC25A28, SLC25A34, SLC25A45, SLC26A9, SLC27A2, SLC28A3, SLC2A12, SLC2A3, SLC2A9, SLC31A2, SLC39A2, SLC51A, SLC5A1, SLC5A10, SLC6A13, SLC6A14, SLC6A2, SLC9B1, SLCO5A1, SLFN12L, SLFN5, SLPI, SLURP1, SMAD6, SMAD7, SMIM3, SMIM5, SMOX, SMPDL3B, SMTNL1, SNRK, SNTA1, SOCS1, SOCS3, SOCS6, SOD2, SORCS2, SOWAHB, SOWAHC, SOX9, SP100, SP110, SP140, SP140L, SP6, SPATA4, SPHK1, SPINK1, SPINK5, SPINK6, SPINK7, SPOCD1, SPOCK3, SPRR1A, SPRR1B, SPRR2A, SPRR2D, SPRR2E, SPRR3, SPRR4, SPRY4, SPSB1, SPTLC3, SPTSSB, SQOR, SSPN, SSTR2, ST3GAL1, ST6GALNAC6, STAP2, STARD5, STARD8, STAT1, STAT2, STAT3, STAT5A, STEAP4, STK38L, STK40, STUM, STX11, STX12, STX19, STX4, SULT1C2, SULT2B1, SUSD6, SYNPO2, SYT7, SYTL5, TACSTD2, TAF4B, TAGAP, TAGLN, TAOK3, TAP1, TAP2, TAPBP, TAPBPL, TBC1D30, TBC1D9, TBKBP1, TBX3, TCAF2, TCAIM, TCF20, TCIM, TCN1, TDRD7, TEAD4, TEC, TENT4B, TENT5A, TENT5B, TENT5C, TEX29, TFAP2C, TGFB3, TGIF1, TGM1, TGM2, TGM3, TGM5, THEMIS2, THRA, THSD1, TICAM1, TIMP2, TINCR, TINF2, TIPE3, TLCD2, TLDC2, TLE4, TLN2, TLNRD1, TLR2, TLR3, TLR5, TMC1, TMCC3, TMEM132B, TMEM158, TMEM171, TMEM217, TMEM255B, TMEM265, TMEM40, TMEM45B, TMEM54, TMEM79, TMEM86A, TMEM95, TMPRSS11A, TMPRSS11B, TMPRSS11F, TMPRSS13, TMPRSS2, TMPRSS3, TMPRSS4, TMTC1, TNC, TNFAIP1, TNFAIP2, TNFAIP3, TNFAIP8, TNFRSF14, TNFSF10, TNFSF13B, TNFSF8, TNNT1, TNNT2, TNS1, TNS3, TOLLIP, TOM1, TOX3, TP53INP2, TPM4, TRADD, TRAF3IP3, TRAFD1, TRANK1, TREM1, TRHR, TRIB1, TRIB2, TRIM14, TRIM17, TRIM21, TRIM22, TRIM25, TRIM26, TRIM29, TRIM31, TRIM38, TRIM56, TRIM69, TRPM6, TSC22D2, TTC22, TTC39A, TTC9, TTLL11, TUBA8, TUFT1, TWIST2, TXK, TYMP, UBA7, UBALD2, UBAP1, UBE2L6, UBQLNL, UGP2, UGT2B7, UHMK1, UNC45B, UPK1B, UPP1, USF1, USP18, USP2, USP43, VAMP8, VGLL3, VPS9D1, VSNL1, WARS1, WDFY4, WDR17, WDR25, WDR45, WFDC5, WSB1, WWC1, XAF1, XPR1, XRN1, YPEL2, YPEL5, ZBED2, ZBP1, ZBTB22, ZBTB7B, ZBTB7C, ZCCHC24, ZEB1, ZFP36, ZFP36L2, ZFYVE28, ZNF114, ZNF185, ZNF267, ZNF343, ZNF385B, ZNF438, ZNF444, ZNF467, ZNF672, ZNF750, ZNF787, ZNF878, ZNFX1, ZPR1, ZXDA
Column: 42003_2021_2167_MOESM7_ESM.xlsx-upregulated_genes-1570_genes_are_up-regulated_by_IFNg_adjusted_p-value_0_05_log2FoldChange_1_and_normalized_number_5
Caption: Supplementary Data 4

Genes (1313): A2ML1, A4GALT, ABCA1, ABCA2, ABCA3, ABHD17A, ABLIM1, ABLIM2, ABLIM3, ABTB3, ACADS, ACADVL, ACAP3, ACKR2, ACOT11, ACP3, ACP5, ACTBL2, ADAMTS14, ADAMTSL3, ADAMTSL4, ADAP1, ADAP2, ADCY2, ADGRE2, ADGRL1, ADH7, ADIRF, ADM, ADSS1, AHDC1, AIP, AKR1B10, AKR1B15, AKR1C2, ALDH1A1, ALDH3B2, ALOX12B, ALOX15B, ALS2CL, AMDHD2, AMOTL2, ANGPTL4, ANKRD13D, ANKRD29, ANKRD34A, ANKRD35, ANKRD9, ANO9, ANXA1, ANXA9, AP5Z1, APBA1, APBA2, APOE, APOL1, APOL4, AQP3, AQP5, ARHGAP21, ARHGAP23, ARHGAP27, ARHGAP30, ARHGAP32, ARHGEF1, ARHGEF10L, ARHGEF18, ARHGEF37, ARHGEF4, ARHGEF5, ARID3A, ARID5A, ARID5B, ARL4D, ARNT2, ARPC1A, ASPSCR1, ASS1, ASTN2, ATF3, ATG101, ATG2A, ATG4D, ATG9B, ATOSB, ATP10B, ATP12A, ATP13A4, ATP6V0D2, ATXN1, AVPI1, AXIN1, B3GNT8, B4GALNT3, B4GALNT4, BAALC, BARX2, BBC3, BBLN, BBOX1, BCAM, BCAS1, BCKDHA, BCL2L1, BCL3, BCL6, BCL7A, BCR, BHLHE40, BICD2, BICDL2, BLNK, BLVRB, BMF, BMP2, BMP6, BNIPL, BOK, BPGM, BRSK2, BSPRY, BTBD16, BTG1, BTG2, C1orf159, C1orf226, C1orf74, C22orf23, C2CD4A, C2orf72, C5AR2, C6orf132, CA9, CACFD1, CACTIN, CADM4, CALB1, CALCRL, CALML5, CALML6, CAMK1D, CAMSAP1, CAMSAP3, CAPG, CAPN10, CAPN12, CAPN14, CAPN5, CAPNS2, CARD19, CARHSP1, CASZ1, CBLC, CCDC12, CCDC124, CCDC159, CCDC85B, CCDC9, CCDC92, CD164L2, CD177, CD36, CD86, CDA, CDC34, CDC42EP1, CDC42EP4, CDK18, CDK5R1, CDKN1A, CDKN2B, CDKN2D, CDYL2, CEACAM5, CEACAM6, CEACAM7, CEBPA, CEBPB, CELSR2, CEMIP, CENPB, CEP170B, CERS3, CERS4, CES2, CHCHD5, CHI3L1, CHL1, CHMP1A, CHMP1B, CHP2, CHRNA9, CHRNE, CIC, CILP, CIMIP2A, CITED4, CKB, CLCA1, CLCA4, CLDN16, CLDN4, CLDN7, CLEC18B, CLEC7A, CLIC3, CLTB, CMIP, CMKLR2, CNFN, CNKSR1, CNOT12, COBL, COL14A1, COL3A1, COL5A3, COLEC10, COMTD1, CORO1B, COXFA4L2, CPA6, CPAMD8, CPE, CPNE7, CPTP, CRABP2, CRAT, CRB3, CRCT1, CREG2, CRIP2, CRISP3, CRLF1, CRNN, CRYAB, CRYBG2, CRYL1, CSF2, CSNK1E, CSNK1G2, CSRNP1, CSTA, CSTB, CTDSP1, CTSD, CWH43, CXCL14, CXCL17, CXCR1, CYB5R2, CYP24A1, CYP2C18, CYP2C19, CYP2C8, CYP2C9, CYP2D7, CYP4B1, CYSRT1, CYTH4, D2HGDH, DAB2IP, DACT1, DAPK2, DAPK3, DAPL1, DBNDD1, DBNL, DDAH2, DEAF1, DEFB1, DENND1C, DEPP1, DEPTOR, DGCR6, DGCR6L, DGKQ, DHRS1, DHRS9, DIP2B, DLX5, DMTN, DNAJB1, DNAJB2, DNAJB5, DNAJC5, DNAL4, DOHH, DOK4, DPP7, DPYD, DRAP1, DSC1, DSC2, DSG1, DSG3, DSG4, DSP, DTHD1, DUOX2, DUOXA1, DUOXA2, DUSP1, DUSP10, DUSP16, DUSP2, DUSP5, DUSP8, DVL1, DYNLT3, DYRK1B, EDN1, EDN2, EEIG1, EFNA1, EFNA3, EGLN3, EGR1, EGR2, EGR3, EHBP1L1, EIF4EBP1, ELF3, ELF5, ELFN2, ELL, ELMO3, ELOB, EME2, EML2, ENKUR, ENO2, ENTPD2, EPHA4, EPHB3, EPHB6, EPHX3, EPN1, EPPK1, EPS8L1, EPS8L2, ERG, ERP27, ESPN, ESR1, ETFB, ETS2, ETV3, EVI5L, EVPL, EXD3, F13A1, F5, FAAH2, FAAP100, FAM110C, FAM131A, FAM131C, FAM151A, FAM171A2, FAM20C, FAM219A, FAM25A, FAM3D, FAM43A, FAM53B, FAM89B, FANK1, FBLIM1, FBLN2, FBXL19, FBXW5, FERMT1, FGD3, FGF11, FGFR3, FGFRL1, FHIP2B, FKBP8, FLG, FLNB, FLT1, FNDC10, FOLR3, FOS, FOSB, FOSL1, FOSL2, FOXD1, FOXF2, FOXN1, FOXO1, FOXO4, FOXP4, FOXQ1, FRMD8, FRMPD4, FSCN1, FSTL3, FURIN, FUT2, FUT6, FXYD3, FZR1, GAA, GAB2, GADD45B, GAREM1, GAS7, GBP2, GBP4, GCNT3, GDPD3, GDPGP1, GFOD1, GGT6, GIPC1, GIPR, GJB3, GLI2, GLI4, GLTP, GLYATL1, GNA15, GOLGA6L10, GOLGA7B, GPBAR1, GPC3, GPC6, GPNMB, GPR153, GPR157, GPR15LG, GPR37, GPR68, GPRIN1, GPSM1, GRAMD4, GRB10, GRB7, GRHL1, GRHL3, GRID1, GRIK2, GRIN3B, GRK2, GRN, GSDMA, GSDMC, GSN, GSTP1, GTF2IRD1, GUCY1A1, GUK1, H1-10, HAGH, HBEGF, HCAR2, HCAR3, HCN2, HDAC7, HELZ2, HES1, HES2, HES5, HFM1, HLA-DRA, HOMER2, HOPX, HPGD, HPS6, HR, HRAS, HS1BP3, HS6ST1, HSD11B1L, HSD17B2, HSD3B7, HSF4, HSPA2, HSPA6, HSPB1, HSPB8, HTR1D, ID1, ID2, ID3, ID4, IDH2, IDUA, IER2, IER3, IER5, IER5L, IFFO2, IFI27, IFI35, IFITM10, IGFBP5, IGFN1, IGSF11, IGSF8, IGSF9, IKBKG, IKZF2, IL1RN, IL20, IL20RB, IL23R, IL24, IL36G, IL36RN, ILDR1, INAFM1, INAVA, INTS1, IQANK1, IRAG1, IRF2BP1, IRF5, IRF6, IRF7, IRX1, ISG20, ISM2, ITGB7, ITPKC, IVL, JARID2, JUN, JUNB, JUND, JUP, KALRN, KANK4, KCNC4, KCND3, KCNK3, KCP, KCTD11, KDM4B, KDM6B, KDM7A, KIAA0513, KIF12, KIF1C, KIF26B, KIFC2, KIFC3, KLC3, KLF10, KLF11, KLF13, KLF16, KLF2, KLF4, KLF6, KLF9, KLHDC8B, KLHL24, KLHL6, KLK10, KLK11, KLK12, KLK13, KLK6, KLK7, KLK8, KPNA7, KRABD3, KRT13, KRT14, KRT16, KRT17, KRT23, KRT4, KRT6A, KRT6B, KRT6C, KRT78, KRT9, KRTDAP, KSR1, LAD1, LAMTOR2, LBH, LCE3D, LCE3E, LCN2, LEMD1, LGALS7B, LGALS9B, LGALS9C, LGI3, LIMK1, LIPH, LLGL1, LLGL2, LMF1, LMNA, LMNTD2, LPIN3, LRAT, LRATD1, LRFN4, LRRC4, LRRC75B, LRRC8A, LTB4R, LTB4R2, LTBP1, LTBP4, LURAP1L, LY6D, LYNX1, LYPD3, LYPD5, LZTS2, LZTS3, MAB21L3, MAB21L4, MAF, MAFB, MAFF, MAFK, MAL, MAML3, MAOB, MAP2K2, MAP3K10, MAP3K11, MAP3K6, MAP3K8, MAP4K4, MAP7D1, MAPK11, MAPK15, MAPK3, MAPK4, MAPK8IP2, MAPK8IP3, MARCHF10, MARCKSL1, MC1R, MCRIP1, MDFI, MDGA1, MED15, MED16, MEDAG, MEF2D, METRN, METRNL, MEX3B, MFAP2, MIB2, MICALL1, MIDN, MINDY1, MINK1, MISP, MKNK2, MLIP, MLPH, MMP1, MMP10, MMP15, MMP24OS, MMP28, MMP3, MN1, MNMIP1, MNT, MOB2, MPP7, MRC2, MRTFA, MSC, MSLN, MSMB, MT1G, MT1X, MTSS1, MUC1, MUC15, MUC16, MUC20, MUC21, MUC4, MUCL1, MVD, MVP, MXD1, MXD3, MXD4, MYC, MYCL, MYH14, MYL9, MYO18A, MYO1E, MYO5B, MYO9B, MYOM3, NAB2, NACC1, NADSYN1, NAPRT, NATD1, NBEAL2, NCALD, NCCRP1, NCKAP5L, NDRG1, NDRG2, NDUFA11, NDUFA13, NDUFA3, NDUFB7, NDUFS8, NEBL, NECTIN1, NECTIN4, NELFB, NEURL1B, NFASC, NFATC1, NFIL3, NFKBIA, NGEF, NGF, NIBAN2, NIPAL4, NLRX1, NOCT, NOD2, NOTCH3, NOXA1, NPAS2, NPAS3, NPR3, NR1D1, NR1H2, NR2F6, NR4A1, NR4A2, NR4A3, NRARP, NRIP1, NSG1, NUDT14, NUDT8, NUMBL, NUPR1, NWD2, NXPH4, OASL, OLFML2A, OPLAH, OSBP2, OSBPL5, OSR1, OST4, OTUD1, OVOL1, PACS2, PACSIN3, PADI1, PAK4, PAK6, PALMD, PAPPA, PAPPA2, PAQR5, PARD6G, PARP10, PCDH1, PCDHA4, PCDHB10, PCDHB11, PCDHB12, PCDHB13, PCDHB14, PCDHB15, PCDHB16, PCDHB2, PCDHB3, PCDHB4, PCDHB5, PCDHB6, PCDHB7, PCDHB8, PCDHB9, PCDHGA1, PCDHGA10, PCDHGA2, PCDHGA3, PCDHGA4, PCDHGA5, PCDHGA6, PCDHGA7, PCDHGB1, PCDHGB3, PCDHGB6, PCDHGB7, PCDHGC3, PCDHGC5, PCP4L1, PDE9A, PDGFB, PDLIM7, PDZK1IP1, PDZRN3, PER1, PERM1, PEX11G, PFKFB3, PFKL, PGAP6, PGBD5, PGCKA1, PGF, PGGHG, PGLYRP3, PGLYRP4, PHGDH, PHLDA2, PHLDA3, PHLDB3, PI3, PIERCE1, PIK3AP1, PIK3CD, PIM1, PIM3, PINK1, PIP5K1B, PIP5K1C, PITPNC1, PITPNM1, PITPNM3, PITX1, PKP1, PKP3, PLA2G4E, PLA2G4F, PLAAT2, PLAC8, PLCB3, PLCD1, PLCD3, PLCXD2, PLD1, PLD2, PLD3, PLEC, PLEKHA7, PLEKHG1, PLEKHG3, PLEKHG5, PLEKHH3, PLEKHM1, PLEKHM2, PLEKHN1, PLIN3, PLIN4, PLK3, PLXNB3, PMVK, PNLIPRP3, PNP, PNRC1, POLD4, POLR2J, POLR2J3, POU3F1, PPARD, PPARG, PPBP, PPDPF, PPFIA3, PPFIA4, PPL, PPP1R14B, PPP1R14C, PPP1R15A, PPP1R16A, PPP1R37, PPP1R3B, PPP1R3C, PPP1R3F, PPP1R9B, PPP2R2C, PPP2R5B, PRDM1, PRDX5, PRELID1, PRICKLE2, PRKCZ, PRMT2IP, PROC, PRODH, PROM2, PROS1, PRR5, PRR5L, PRRX2, PRSS1, PRSS22, PRSS3, PRX, PSCA, PSD, PSD4, PSG2, PSG4, PSG7, PSKH1, PSTPIP1, PTGES, PTK2B, PTK6, PTPRR, PXDC1, PYCARD, PYGB, R3HDM4, RAB11FIP1, RAB11FIP5, RAB24, RAB25, RAB27B, RAB31, RAB3D, RAB40C, RAB44, RAB9B, RABEP2, RABGGTA, RAET1E, RAET1L, RAI1, RALGDS, RAP1GAP, RAP1GAP2, RAP2B, RAPGEFL1, RAPSN, RARG, RASA4, RASAL1, RASD1, RASEF, RASSF10, RASSF2, RASSF5, RASSF7, RBBP8NL, RBP1, RCAN1, RDH12, REEP6, RGCC, RGS12, RGS2, RGS3, RHBDL1, RHCG, RHOB, RHOC, RHOV, RIMS3, RNASEK, RND1, RNF122, RNF126, RNF144B, RNF187, RNF19B, RNF222, RNH1, RNPEPL1, ROGDI, ROS1, RPL36, RPS6KA4, RPTN, RPUSD1, RRAD, RRAGC, RRAGD, RRAS, RTN4RL1, RXRA, S100A12, S100A14, S100A16, S100A4, S100A6, S100A7, S100A8, S100A9, S100P, SACK1A, SACK1B, SACK1C, SACK1E, SACK1G, SACK1H, SAMD1, SAMD10, SBF1, SBNO2, SBSN, SCART1, SCEL, SCNN1B, SCRIB, SCYL1, SDR9C7, SELENBP1, SELENOM, SELENOW, SEPTIN9, SERPINA3, SERPINB1, SERPINB11, SERPINB12, SERPINB13, SERPINB2, SERPINB3, SERPINB4, SERPINB5, SERPINB9, SERTAD1, SESN3, SEZ6L2, SFN, SFTPD, SGK1, SGSM2, SH2D2A, SH3BGRL3, SH3BP2, SH3BP5L, SH3GL1, SH3GLB2, SH3PXD2B, SH3TC1, SHANK3, SHARPIN, SHC1, SHF, SHISAL1, SHROOM4, SIAH1, SIAH2, SIGLEC16, SIK1, SIPA1, SIPA1L2, SIRT6, SIVA1, SLC10A6, SLC11A1, SLC13A5, SLC1A2, SLC22A13, SLC22A17, SLC22A23, SLC25A25, SLC25A34, SLC25A45, SLC26A9, SLC28A3, SLC29A4, SLC2A1, SLC2A4RG, SLC34A2, SLC39A2, SLC39A4, SLC5A1, SLC5A10, SLC66A2, SLC6A14, SLC9A3, SLCO2A1, SLIT1, SLPI, SLURP1, SMAD6, SMAD7, SMIM29, SMIM3, SMOX, SNN, SNPH, SNTA1, SNX33, SOCS1, SOCS3, SORCS2, SOWAHB, SOWAHC, SOX15, SOX4, SOX9, SPATA2L, SPHK1, SPINK1, SPINK5, SPINK6, SPINK7, SPOCD1, SPON2, SPRR1A, SPRR1B, SPRR2A, SPRR2D, SPRR2E, SPRR3, SPRR4, SPRY2, SPTBN2, SPTSSB, SRC, SRRM3, SSH3, SSNA1, STAP2, STARD10, STC1, STEAP4, STK17B, STK32C, STK40, STX11, SULT2B1, SYNGR1, SYT17, SYT7, SYTL5, TACC2, TAGLN, TBC1D10A, TBC1D16, TBC1D2, TBKBP1, TBL1X, TBX3, TCAF2, TCEA3, TCHH, TCIM, TCN1, TECPR1, TEKTIP1, TENT5A, TENT5B, TFAP2C, TGIF1, TGM1, TGM3, TGM5, THBD, THOC6, THRA, THRB, TIAM1, TICAM1, TIGD5, TINCR, TINF2, TIPE3, TLCD2, TLE3, TLN2, TMC1, TMC4, TMC6, TMCC2, TMEM132B, TMEM134, TMEM184A, TMEM225B, TMEM250, TMEM45B, TMEM54, TMEM63C, TMEM74B, TMEM79, TMEM86A, TMEM86B, TMEM88, TMEM8B, TMEM95, TMPRSS11A, TMPRSS11B, TMPRSS11D, TMPRSS11E, TMPRSS11F, TMPRSS13, TMPRSS2, TMPRSS4, TMTC1, TNFAIP1, TNFAIP2, TNFAIP8, TNFRSF25, TNFSF8, TNK2, TNNT1, TNNT2, TNS4, TOLLIP, TOM1, TP53I11, TP53INP2, TPRN, TRADD, TRAF3IP3, TRAPPC5, TRAPPC6A, TREM1, TRIB1, TRIM29, TRIM69, TRPM4, TSC22D2, TSC22D3, TSHZ3, TSLP, TSNARE1, TTC39A, TTC7A, TTC9, TUBA4A, TUBA4B, TUBA8, TUBB2A, TUBB2B, TUBB3, TUFT1, TYMP, UBALD1, UBALD2, UBE2QL1, UBXN6, ULK1, UNC45B, UNC5B, UPK1B, UPP1, USF2, USP43, VPS18, VPS28, VPS37D, VPS9D1, VSIG10L, VSNL1, VWA1, VWA7, VWF, WDR13, WDR81, WDR97, WDTC1, WFDC5, WHRN, WIPI2, WNT5B, WTIP, YPEL2, YPEL3, YPEL5, ZBED2, ZBTB17, ZBTB22, ZBTB42, ZBTB7B, ZBTB7C, ZC3H12A, ZC3H3, ZC3H6, ZCCHC24, ZER1, ZFP36, ZFPM1, ZFYVE1, ZFYVE28, ZGPAT, ZMIZ2, ZNF185, ZNF316, ZNF365, ZNF414, ZNF444, ZNF467, ZNF512B, ZNF513, ZNF579, ZNF628, ZNF653, ZNF703, ZNF71, ZNF710, ZNF750, ZNF775, ZNF784, ZNF787, ZSWIM4, ZSWIM8, ZYX
Column: 42003_2021_2167_MOESM9_ESM.xlsx-upregulated_genes-1432_genes_are_up-regulated_by_IL6_adjusted_p-value_0_05_log2FoldChange_1_and_normalized_number_5
Caption: in SAECs. IFNα treatment resulted in a more than 2-fold activation of 1405 genes, **6**  Supplementary Data 6

Paper: PMC8172581 (part 1 of 3)
